Gene lists read by software from the paper's tables and supplementary files (Rummagene). Names were converted to human gene symbols, whatever the organism studied; row order is not kept.

Genes (9): ABL1, BCOR, DNMT3A, GATA2, MN1, NF1, NOTCH1, NRAS, U2AF1
Column: 41375_2020_929_MOESM1_ESM.docx-3-Gene
Caption: institutional review board of Hannover Medical School. Patient characteristics are listed in Supplementary Table **S1**  Supplemental data

Genes (16): ASXL1, ASXL2, BCOR, BCORL1, BRAF, CALR, CBL, CEBPA, CSF3R, CSNK1A1, DDX41, DNMT3A, ETNK1, ETV6, EZH2, FLT3
Column: 41375_2020_929_MOESM1_ESM.docx-6-Gene
Caption: institutional review board of Hannover Medical School. Patient characteristics are listed in Supplementary Table **S1**  Supplemental data

Genes (16): GATA2, IDH1, IDH2, JAK2, KDM6A, KIT, KRAS, MPL, MYC, NF1, NPM1, NRAS, PHF6, PPM1D, PTPN11, RAD21
Column: 41375_2020_929_MOESM1_ESM.docx-6-Gene_1
Caption: institutional review board of Hannover Medical School. Patient characteristics are listed in Supplementary Table **S1**  Supplemental data

Genes (14): RUNX1, SETBP1, SF3B1, SMC1A, SMC3, SRSF2, STAG1, STAG2, TET2, TP53, U2AF1, WT1, ZBTB7A, ZRSR2
Column: 41375_2020_929_MOESM1_ESM.docx-6-Gene_2
Caption: institutional review board of Hannover Medical School. Patient characteristics are listed in Supplementary Table **S1**  Supplemental data

Paper: PMC7116758
